Source: Rummagene, which extracts columns of genes from supplementary tables. Genes are given as human symbols even where the study used another organism, and not in the table's order.

Genes (5): CD44, COL1A1, COL2A1, GAPDH, SOX9
Column: 13287_2023_3392_MOESM1_ESM.docx-0-Genes
Caption: at 60 °C. Relative gene expression was calculated using the 2-delta delta Ct method. **1**  Additional file 1. Supplementary Materials and Result. Table S1: Primer sequences for real-time RT-PCR. Fig. S1: Western blot results of Fibronectin under non-reducing condition. Fig. S2: Uncropped full-length gels and blot results of fibronectin under reducing condition. Fig. S3: Uncropped full-length gels and blot results of COL1 under reducing condition. Fig. S4: Uncropped full-length gels and blot results of COL3A1 under reducing condition

Paper: PMC10268391
